Gene lists read by software from the paper's tables and supplementary files (Rummagene). Names were converted to human gene symbols, whatever the organism studied; row order is not kept.

Genes (9): AIRE GATA3 GCM2 PTH PTH1R SOX3 STIM1 TBX1 VDR
Column: zeg3045.nxml--Gene_When_Indicated

Paper: PMC4971340
